Source: Rummagene, which extracts columns of genes from supplementary tables. Genes are given as human symbols even where the study used another organism, and not in the table's order.

Genes (24): ALX4, ASXL1, CALR, CHD2, CHEK2, DDX41, DNMT3A, ETV6, EZH2, H4C7, HLA-DRB5, IWS1, JAK2, KMT2D, NOTCH1, POT1, RUNX1, SCAMP1, SF3B1, SRSF2, TET2, XRRA1, ZIC5, ZNF528
Column: main.nxml--Unnamed_0

Genes (13): DNMT3A, GIP, H1-6, H4C3, HFE, IGLL5, INSL4, JAK2, NDP, NOTCH1, SF3B1, SRSF2, TET2
Column: main.nxml--Genebass_LOF

Genes (11): ASXL1, CCND1, ELF3, IGLL5, JAK2, MKRN2, MYD88, NDP, NOTCH1, OR1J1, SF3B1
Column: main.nxml--Genebass_missense_LC

Genes (13): ATM, CHD2, CHEK2, ELF3, HLA-DRB5, IDH2, IGLL5, KMT2D, MYD88, NDP, POT1, SF3B1, TET2
Column: main.nxml--Genebass_variant_level

Genes (6): IGLL5, JAK2, NOTCH1, POT1, SRSF2, TET2
Column: main.nxml--Astra_Zeneca_gene_collapsing

Genes (6): BCL2L11, CRYBG3, JAK2, NOTCH4, SRSF2, TAF6
Column: main.nxml--Astra_Zeneca_variant_level

Paper: PMC9852684
